Paper: PMC7541470
Source: Rummagene, which extracts columns of genes from supplementary tables. Genes are given as human symbols even where the study used another organism, and not in the table's order.

Column: 41598_2020_Article_74011.nxml--Gene_name
Caption: on ABI real time PCR system with gene specific primers that listed in Table **1**  List of primer sequences used for quantitative RT-PCRPFKPHumanPFKFB3GLUT1HK1GPIPGK1LDHALDHBPDK1ALDOATIE2VEGFR1VEGFR2VEGFR3VEGF121VEGF165VEGF185ANGPT1ANGPT2CD148NRP1NRP2RHOAF3EGFL7Notch1Notch2Notch3Notch4Jagged1Jagged2DII4FibronectinIntegrinCD31GJC1EFNB2VE-CADVWFVCAM1ICAM1iNOSeNOSnNOS
Genes (30): ALDOA ANGPT1 ANGPT2 EFNB2 EGFL7 F3 FLT1 FLT4 GJC1 GPI HK1 ICAM1 KDR LDHA LDHB NOS1 NOS3 NRP1 NRP2 PDK1 PECAM1 PFKFB3 PFKP PGK1 PTPRJ RHOA SLC2A1 TEK VCAM1 VWF
